Paper: PMC12902292
Source: Rummagene, which extracts columns of genes from supplementary tables. Genes are given as human symbols even where the study used another organism, and not in the table's order.

Column: mmc1.docx-2-Target
Genes (7): CD14 CD19 CD4 CD86 CD8A FUT4 NCAM1

Column: mmc1.docx-5-Gene
Genes (40): ADGRG3 ALPL C1QA CD177 CEACAM1 CHMP4B CST7 ELANE F5 FCER1G FGR FKBP5 FPR1 GLIPR2 GPR84 HK3 HP IFITM2 LILRA5 LILRA6 LRG1 MCEMP1 MMP9 MS4A4A NAIP PGD PGS1 PPM1N PYGL RETN RNASE2 S100A12 S100A9 SELENOI SLC2A3 SORT1 TSPO UPP1 VNN1 ZDHHC19
